Gene lists read by software from the paper's tables and supplementary files (Rummagene). Names were converted to human gene symbols, whatever the organism studied; row order is not kept.

Genes (1104): A4GALT, ABCB6, ABCB9, ACACB, ACADM, ACKR4, ACOT7, ACTN1, ACTN4, ADAM10, ADAM9, ADH1B, ADH7, ADRA2A, AFF1, AFF3, AGO1, AGTR1, AHR, AICDA, AKR1C1, AKR1C2, AKR1C3, AKR1C4, ALAD, ALKBH1, ALOX12, ALOX12B, ALOX15, ALOX5, ANK3, APAF1, API5, APOE, APP, APTX, AQP1, AQP2, AQP4, AR, ARAP3, ARF1, ARF6, ARFGAP3, ARHGAP26, ARNT, ARR3, ARRB2, ATF6, ATG5, ATN1, ATP1A1, ATP1A2, ATP5PO, ATP6V1F, ATRX, ATXN3, AURKA, AURKB, AVP, BACE1, BACE2, BAG3, BATF3, BAX, BCAM, BCAR1, BCHE, BCKDHB, BCL2, BCL2A1, BCL2L1, BCL2L10, BCL2L14, BCL2L2, BDKRB1, BDKRB2, BEST1, BLZF1, BMI1, BMP1, BMP2, BMP4, BMX, BRCA1, BRCA2, BRD8, BRF1, BTD, BTK, C19orf33, C1QBP, C1QL1, C3, C5AR1, C5AR2, CA2, CA3, CA5A, CA7, CABP1, CABP2, CABP5, CACNA1A, CACNA1F, CALML3, CAMK2D, CASP1, CASP10, CASP2, CASP3, CASP4, CASP6, CASP7, CASP8, CASP9, CBL, CBX1, CBX3, CBX5, CCKBR, CCL1, CCL20, CCNF, CCNH, CCR1, CCR5, CCR6, CCR7, CCR8, CD14, CD2, CD207, CD209, CD247, CD320, CD34, CD3G, CD4, CD40, CD40LG, CD44, CD48, CD58, CD59, CD69, CD93, CDC20, CDC42, CDC42BPA, CDH16, CDH2, CDHR2, CDK13, CDK5, CDK5R1, CDK5RAP1, CDK5RAP2, CDK5RAP3, CDKN1A, CDKN1B, CDKN1C, CDT1, CEL, CELSR1, CELSR3, CEP135, CETN2, CFH, CHMP1A, CHRD, CHRM3, CHRNA10, CHRNA9, CHST1, CHST2, CHST4, CHST5, CHST6, CHUK, CIRSR, CKAP5, CKB, CKM, CLEC4M, CLNS1A, CLTC, CLTCL1, CMKLR2, CNGA3, CNOT12, CNR1, CNR2, CNTF, CNTFR, COL18A1, COL5A1, COL5A2, COL5A3, CPAP, CPNE1, CPNE3, CPNE6, CPNE7, CPOX, CREB1, CREBBP, CRH, CRHBP, CRHR2, CRK, CRNKL1, CS, CSE1L, CSF1R, CSF2, CSF2RB, CSF3, CSK, CSRP2, CTDSP1, CTNNB1, CTSB, CTSC, CTSE, CUL1, CXCL10, CXCL11, CXCL12, CXCL8, CXCL9, CXCR2, CXCR3, CXCR4, CYCS, CYP1A1, CYP4F3, DACH2, DCTN2, DCX, DDT, DDX20, DDX24, DDX6, DEK, DHRS2, DHX9, DLG4, DLK1, DMAP1, DMPK, DNAJB2, DNAJC4, DNMT1, DNMT3B, DPAGT1, DSG1, DTNA, DUSP3, DYNLRB1, DYNLRB2, DYRK1B, DYSF, ECEL1, EDA, EDA2R, EDAR, EDC4, EFNB1, EFNB2, EGF, EGFR, EGLN1, EIF4E, EIF4G1, EIF5, ELF3, ELL, ELL2, ELL3, ENAH, ENPP2, EPB41, EPHA2, EPHB3, EPHB4, EPS15, ERBB2, ERCC6, ERCC8, ERN1, ESPL1, ETFB, ETV6, ETV7, EVL, EWSR1, EXOSC10, EXOSC2, EXOSC3, EXOSC4, EXOSC5, F2, F2RL1, FADD, FANCA, FANCC, FANCD2, FANCE, FANCF, FANCG, FAS, FAT2, FBLN1, FBLN2, FCAR, FCER2, FCSK, FECH, FGF1, FGF10, FGF2, FGF20, FGF22, FGF3, FGF6, FGF7, FGF9, FGFR2, FKBP1A, FLNA, FLNB, FLNC, FMR1, FOS, FOXC1, FOXD4, FOXF1, FOXF2, FOXI1, FOXL1, FSHR, FTH1, FURIN, FUT2, FUT3, FUT7, FXR1, FXR2, G6PD, GABARAP, GABRG2, GADD45A, GADD45B, GADD45G, GAGE12F, GALNT1, GALNT2, GALNT3, GALNT9, GAPDH, GAR1, GAST, GCNT1, GDNF, GEMIN2, GEMIN4, GEMIN5, GEMIN6, GEMIN7, GFUS, GIT1, GLRA1, GLRB, GMDS, GNAI1, GNAL, GNRH1, GOLGB1, GOLIM4, GP1BA, GPER1, GPHN, GPR27, GPR35, GPR45, GPR61, GPR62, GPR63, GRB2, GRHPR, GRIK2, GRM1, GRM2, GRPEL1, GSR, GSTA1, GSTA3, GSTA4, GYG1, GYG2, GYS1, GZMB, HAPLN1, HCFC1, HCST, HDAC1, HDAC2, HES1, HGF, HGFAC, HIPK1, HIPK2, HIPK3, HLA-A, HMGA2, HMGB1, HMGB2, HMGCS1, HMGXB3, HNF1A, HNF4A, HNRNPU, HOXC10, HOXC13, HOXC8, HRH3, HRH4, HSD17B1, HSPA5, HSPA8, HSPA9, HTR4, HTR6, HTRA2, HTT, ICAM1, ICAM4, ID3, IFI16, IFNA1, IFNG, IFNGR1, IGF1, IGF1R, IK, IKBKB, IL10, IL10RB, IL12A, IL12B, IL15, IL17A, IL17RB, IL1A, IL1B, IL1R1, IL1R2, IL1RAP, IL1RN, IL2, IL20RA, IL21, IL21R, IL22, IL22RA1, IL22RA2, IL25, IL26, IL2RA, IL2RB, IL2RG, IL3, IL4, IL6, IL6R, IL9, ING1, ING2, INHBE, INS-IGF2, INSR, INSRR, IRAK1, IRAK2, IRAK3, IRAK4, IRF2BPL, ITCH, ITGA1, ITGA2, ITGAM, ITGB2, ITK, IVD, JAG1, JAG2, JUN, KAT14, KCNA5, KCNAB1, KCNAB3, KCND2, KCNE1, KCNH2, KCNK10, KCNK15, KCNK2, KCNK3, KCNK9, KCNMB1, KCNMB2, KCNMB3, KCNMB4, KCNN4, KCNQ1, KDELR1, KIT, KITLG, KLHL1, KLHL41, KLRK1, KMT2A, KNG1, KRT1, KRT10, KRT7, L1CAM, LAMP1, LAMP2, LCK, LCN1, LDLR, LEP, LGALS4, LHB, LIG3, LIG4, LIN7A, LMAN1, LMAN2, LMAN2L, LONP1, LORICRIN, LRP1, LRP1B, LRP2, LRP8, LRRC4C, LSM7, LTB4R, LTB4R2, LTF, LY6D, LY9, LYPLA1, MAGI1, MAGI2, MAP1LC3A, MAP1LC3B, MAP2K3, MAP3K13, MAP3K4, MAP3K5, MAP4K2, MAPK1, MAPK14, MAPK3, MAPK8, MAPK8IP1, MAPK8IP2, MAPK8IP3, MAST2, MAX, MBL2, MBP, MCL1, MCM3, MCM5, MCTS1, MDM2, MED1, MED14, MED18, MED20, MED24, MED29, MED6, MELTF, MIF, MKNK1, MKNK2, MKRN1, MKRN2, MLX, MLXIPL, MME, MMP1, MMP14, MMP17, MMP2, MMP25, MMP3, MNT, MPG, MPZ, MRE11, MRTO4, MS4A1, MS4A2, MSN, MTX1, MTX2, MXD1, MXD4, MXI1, MYB, MYC, MYCL, MYCN, MYD88, MYOF, MYOT, NBN, NCAM1, NCBP1, NCBP2, NCKIPSD, NCOR1, NDP, NDUFS2, NDUFS3, NDUFS6, NDUFS7, NELFA, NF1, NFASC, NFE2L1, NFKB1, NFKB2, NFKBIA, NFKBIB, NFYB, NGF, NGFR, NHP2, NKX3-1, NKX6-2, NLRP1, NMNAT1, NNMT, NOD1, NOL6, NOP10, NOTCH1, NPPC, NQO1, NR1I2, NR2F1, NR3C1, NR5A2, NRCAM, NRXN1, NTF3, NTNG1, NTRK3, NUP153, NXF1, NXF3, NXT1, OBP2A, OBP2B, OGG1, ONECUT1, OPRK1, OPRM1, OSBP, OSBP2, OSBPL1A, OSBPL2, OSBPL3, OSBPL5, OSBPL6, OTOF, P2RY1, P2RY12, P2RY14, PABPC1, PAFAH1B1, PAGE1, PAIP1, PAIP2, PARP1, PATJ, PAX4, PAX6, PC, PCBD1, PCBD2, PCDH12, PDE6A, PDE6B, PDPK1, PDX1, PELI1, PELI2, PEPD, PEX19, PEX5, PGAM1, PGAM2, PGLS, PGR, PHF21A, PIK3CG, PITX3, PJA1, PKN1, PKN2, PKN3, PLAU, PLAUR, PLCG1, PLK1, PLK3, PML, PNKP, PODXL, PODXL2, POFUT2, POLA1, POLB, POLD3, POLD4, POLE, POLR2F, POLR2H, POLR3C, POLR3F, POLR3G, POMC, POP1, POP4, POP5, POP7, POPDC1, POPDC2, POPDC3, POU1F1, PPAN, PPBP, PPEF1, PPP3R1, PRDM16, PRDM2, PRKAA1, PRKCA, PRKCD, PRKCE, PRKCZ, PRKD1, PRKD2, PRKD3, PRL, PROK1, PROK2, PROKR1, PROKR2, PROP1, PRRG1, PRRG2, PRRG3, PRRG4, PSEN1, PSG2, PSMD1, PSMD2, PSME3, PTH, PTH1R, PTHLH, PTK2B, PTK6, PTPN11, PTPN22, PTPN4, PTPN5, PTPRM, PTPRN, PTTG1, QPRT, RAB29, RAB2A, RAB5A, RAB6A, RAB6C, RAB7A, RAB8A, RAC1, RAC2, RAD23A, RAD23B, RAD51, RAF1, RALBP1, RANBP1, RANBP2, RANBP3, RANGAP1, RAPGEF1, RAPSN, RB1, RBBP4, RBBP7, RBP2, RBPJ, RBX1, RC3H2, RCC1, RCN2, REL, RELA, RFC1, RHO, RHOA, RHOD, RHOF, RHOJ, RHOQ, RNASEL, RNF11, RNPEP, ROBO1, ROBO2, RPL14, RPL34, RPN1, RPP14, RPP25, RPP30, RPP38, RPP40, RS1, RUNX1, RXRA, S100A4, S100A6, SAG, SAP30, SATB1, SCN5A, SDCBP, SDCBP2, SDS, SELENBP1, SELL, SELP, SELPLG, SEMA6A, SEMA7A, SENP2, SERPINA3, SFTPA1, SFTPB, SGCA, SGK1, SGK2, SGK3, SH2D1A, SH2D2A, SHC1, SHMT1, SHMT2, SHOX, SIGLEC1, SIN3A, SIN3B, SIX2, SIX3, SIX5, SIX6, SKI, SKIL, SKP1, SLA, SLA2, SLAMF7, SLC11A1, SLC12A4, SLC12A5, SLC12A7, SLC17A1, SLC17A4, SLC17A7, SLC18A1, SLC18A2, SLC22A4, SLC25A22, SLC39A1, SLC39A2, SLC39A3, SLC3A2, SLC40A1, SLC43A1, SLC5A7, SLC6A18, SLC6A2, SLC6A20, SLC7A5, SLC7A8, SLCO1A2, SLCO1B1, SLCO1B3, SLIT1, SLIT2, SMAD1, SMAD2, SMAD3, SMAD4, SMAD5, SMAD6, SMAD7, SMAD9, SMARCA2, SMARCAD1, SMURF1, SMURF2, SNAP25, SNCA, SNPH, SNRPE, SNTB1, SNX1, SNX2, SOX10, SOX12, SOX8, SOX9, SP1, SP100, SPAG11B, SPI1, SPINT1, SPINT2, SPN, SPO11, SPRY4, SPTBN4, SRC, SREBF1, SRF, SRR, SS18, SSX1, STAM, STAMBP, STAT1, STAT3, STAT4, STATH, SUB1, SUDS3, SUMO1, SUMO2, SUMO3, SUV39H1, SYN1, SYN2, SYN3, SYT2, TAC1, TAC3, TACC1, TACC2, TACC3, TACR1, TACR2, TACR3, TAF7, TBCA, TBCC, TBCD, TBP, TBPL1, TCF7, TCF7L1, TCIRG1, TDRD7, TEC, TECTA, TERF1, TESK1, TF, TGFB1, TGFBR1, THPO, TICAM2, TIMP2, TINAG, TINAGL1, TM4SF1, TM4SF5, TMPRSS3, TMX1, TNFAIP2, TNFAIP6, TNFRSF11B, TNFRSF1A, TNFRSF1B, TNFSF10, TNKS, TNNI3K, TOLLIP, TP53, TP63, TP73, TRADD, TRAF3, TRAF3IP2, TRAF6, TRIM21, TRIM24, TRIM25, TRIM28, TRIM33, TRIM38, TRIM54, TRIM55, TRIM63, TRPV4, TRPV6, TSC22D1, TSG101, TSHR, TSN, TTN, TUFT1, TXK, TXN, TXNRD1, TXNRD2, UAP1, UBA7, UBE2D1, UBE2E2, UBE2I, UBE2R2, UBQLN3, UBXN8, UCN, UGT2B10, UGT2B11, UPF1, UPF2, UPF3A, UPF3B, UPK2, USF1, VASP, VCX3A, VCY, VDR, VEGFA, VEGFB, VIM, VPS26A, VPS29, VPS35, VPS41, VWF, WAS, WDFY1, WFDC1, WNK1, WNK4, WNT1, WNT5A, WNT7A, WWP1, WWP2, XAB2, XIAP, XPA, XPC, XPO1, XRCC1, XRCC4, XRCC5, XRCC6, XRN2, YAF2, YY1, ZAP70, ZFYVE1, ZNF133, ZNF136, ZNF140, ZNF160, ZNF268, ZNF443, ZNF479, ZNF615, ZPR1, ZW10
Column: pone.0024716.s004.txt--external_db_id
Caption: Supporting information.(TXT)  Click here for additional data file

Paper: PMC3183000
